Paper: PMC11980838
Source: Rummagene, which extracts columns of genes from supplementary tables. Genes are given as human symbols even where the study used another organism, and not in the table's order.

Column: sciadv.adq5484_sm.pdf-0-Gene_name
Genes (19): GDF3, SOX2, DNMT3B, ZIC2, UTF1, FOXH1, SFRP2, PRDM14, LIN28A, IFITM1, CD24, POU5F1, DPPA4, NANOG, FGF4, GABRB3, TERT, DPPA2, L1TD1
